Paper: PMC11597612
Gene lists read by software from the paper's tables and supplementary files (Rummagene). Names were converted to human gene symbols, whatever the organism studied; row order is not kept.

Column: pharmaceuticals-17-01518.nxml-Table_2-Formulations
Genes (10): ATP5PF, F10, F11, F12, F2, F3, F5, F7, F8, F9
